Paper: PMC9744721
Source: Rummagene, which extracts columns of genes from supplementary tables. Genes are given as human symbols even where the study used another organism, and not in the table's order.

Column: bsr-42-bsr20221394.nxml--Gene
Caption: calculate gene expressions. The primer sequences used in the present study were given in **Table 1**  Primers for qPCR used in the present studyC1orf105CALB1CCL22CRYGBFRKGAP43REG1PPTPN21GAPDH
Genes (8): C1orf105, CALB1, CCL22, CRYGB, FRK, GAP43, GAPDH, PTPN21
